Paper: PMC7079470
Source: Rummagene, which extracts columns of genes from supplementary tables. Genes are given as human symbols even where the study used another organism, and not in the table's order.

Column: 12859_2020_3433_MOESM3_ESM.xlsx-genome_edgeR_DEGs-AAGAB
Caption: and precision against the evaluated workflows in [40], can be found in Additional file **3**  Additional file 3 Tables of differentially expressed gene lists of RASflow using both the transcriptome and the genome as mapping reference and using DESeq2 and edgeR as differential expression analysis methods and their performance
Genes (2258): IZUMO4, PLSCR1, SART3, MLC1, SLC35E3, TGIF1, MB21D2, C19orf25, NHLH2, PYGO2, CROCC2, TMEM109, YTHDF2, RUNX2, SGK1, PRAM1, C1QB, TIAM2, HACD3, PRR5, DDX27, SEC14L1, DCTN1, CNOT10, GRAMD1A, TMEM71, FCHSD1, GRPEL2, SIRPA, GGT7, PRKD2, CD300LB, AGA, MOB3C, OSBPL5, VAT1, S100B, PPP3R1, SDF2L1, RXRB, PNKP, PRDM4, STEAP4, IRAG2, RPA1, ALKBH4, CCL2, STX10, KIF22, RAD23A, DUSP12, TSPAN14, PHF12, PLEKHJ1, CRY2, TBC1D10C, CDK2AP2, TRAK1, SF3B2, AZGP1, MADD, LYZ, KATNB1, CES1, CXCL10, GAA, EXOC3, PTGS2, PLCB1, TBC1D22B, STARD3, PDZRN3, ZNF141, MEAF6, SH3YL1, DHX58, CYP27A1, TMEM115, NANS, RING1, MRPS2, CCDC88C, SIRT3, TEX261, PRPF4, JUND, ELAVL2, H1-1, SP110, SART1, SMPD4, ACRBP, ADO, NXT2, TMEM120A, CCDC71L, PWP1, RAB21, SLC39A8, ZNF239, PANX2, FGFBP2, CDK16, SLC22A16, RASGRP2, DCTPP1, POLD4, RBP7, S1PR2, FCRL3, GSTM3, GPR68, MYO18A, ALG13, CLP1, MN1, AMPD2, MGAM, DNAJB1, PDE11A, EIF2B1, EIF4E, FKBP8, RASA3, MAP2K6, BACH1, VPS53, EGLN2, SWT1, ASB15, EIF4G3, GFUS, MGMT, TRMU, METRNL, SCRN2, NOL4L, TMED7, MCOLN1, DGKZ, ITM2B, ING2, BDNF, LARP4B, DUSP7, TRAF7, SLC19A2, PIGQ, NUP62, TRAF3IP2, ATG101, HEXIM1, TCF25, TBC1D32, VAMP1, CHST11, SELENOM, SLC35F4, AKAP11, GRK6, TSTD2, PIGM, ACAD9, BHLHE40, TADA1, CLCN6, PPP2R5D, SLC45A1, GPATCH11, NPTN, POR, MYCL, REPIN1, TKT, MIDEAS, CDK5R1, OAZ2, DNAJA4, ZNF569, ODF2, VSIR, MED10, CDKN1C, EIF2AK3, DRAP1, MAD2L2, CCL20, RHOT2, STAB1, TECPR1, MT1X, PPP1R15A, LSM14A, ATG9A, ASH1L, GPR19, PTCHD1, UBASH3B, MFAP4, UBXN11, MAP1LC3B, DIPK2A, RPUSD4, MIX23, RBBP7, ZNF490, ADRM1, EEF2, NECTIN1, PECAM1, PYHIN1, ANKDD1A, MPDU1, TPPP3, BPHL, RCVRN, SMYD4, ALOX5AP, SLC7A6OS, UPRT, SEPTIN9, SERPINE1, FCRL1, MUL1, TACR2, RHOB, CDK10, SLC4A7, SCLT1, TNFRSF1A, DUSP2, TSPYL4, ULBP3, PARP8, SNRNP40, PDGFA, RTL6, MAZ, SPDYA, HSPA8, PCSK1, C6orf136, ATG2A, CLEC4D, KLHDC3, PMAIP1, DHDDS, IDH2, H1-4, IL22RA2, PRUNE1, MRS2, CAMTA2, MED20, SDC2, DHX8, GET3, THNSL2, MIS12, RGL1, QPCT, C4orf46, GPR183, KYNU, RABL2A, PWWP2B, QKI, PLOD3, CHMP1A, ADGRE3, QTRT1, TFEC, PHF20L1, RAP2B, GPR153, ZFAND2B, LGALS9, TLE3, DDIT4, ATP5MC1, SLC8B1, PPP1R3D, USP5, RAD9B, TLR2, MNDA, ACY3, ADGRE2, MS4A6A, RNF113A, NDUFS1, RNASEH1, PRPF6, PDE6H, FNIP1, HSD11B1, S100A12, CDC25B, BCL2L1, DPYD, ACKR3, BMS1, CDK11B, TAOK3, SPACA6, HIBADH, SLAMF7, AKT1, SPRING1, PER2, TAF6, WDR81, ADRA2B, HEXB, FAM234B, MOV10, IDH3G, ARHGEF3, TAGLN, RBMS2, TIMM22, CEP97, LILRA6, ENDOD1, OS9, ANAPC5, C9orf78, ITGB2, ABHD17C, EZH1, ZCWPW1, SCAMP2, PSMD3, AFF1, DDX28, LRAT, ABHD11, KSR2, NPRL2, TBC1D10A, METTL15, IP6K1, MS4A4A, PLA2G7, MED24, SLC26A2, PIEZO1, SUGP1, FOXK1, LDAH, FPR3, KIAA1549, CASP9, CD2BP2, NFE2L1, DCAF15, STMP1, TSNARE1, TMC8, GALT, DCAF11, S100P, ESRRA, CATSPER1, OTUD1, TEX264, TNIP1, GAPT, GRWD1, LRRC15, TRIM28, EPOR, VIM, UCKL1, PYGB, WASF2, SPECC1L, OR51G1, IARS2, SKIC2, S1PR4, ZNF274, EYA4, CCDC88B, MICAL1, SIGLEC1, NECTIN4, ZNF335, KLHL20, DHRS9, DNASE1L1, HMOX2, NAGPA, VPS35L, CASP2, PKN1, CRTC2, ZNF34, MRPL37, SYNCRIP, WBP2, POMGNT1, EDEM1, CAMK2D, RBM6, RBBP8, ICAM3, COG7, HK2, TCP1, C3, FGFR1, SYNGR1, TMEM175, POLR2J3, SLC12A7, CYTH2, POU2F2, FAM131A, HARS1, CALM1, BRS3, ANG, CASQ1, PSME3, MEST, CNIH1, NFIL3, TUBA1B, TMEM87A, SUMF2, F3, CACNA2D3, TGM2, SHTN1, SPR, SFTPD, ZFYVE27, CYB561, AAMP, GNPTG, SLC66A3, ZC3H13, CCDC170, MGST2, RHOC, SUB1, NAA80, TSPAN4, IFT27, EIF3C, THBD, AMMECR1L, S100A9, MIER1, TRIM45, ZDHHC2, HSP90AA1, SFRP2, CORO1B, RAB14, RIN2, PINK1, PON2, IL1R1, DNPH1, MSTO1, LILRB2, ABI3, ARHGAP10, VPS16, MIEF1, BASP1, PTGER2, ANKRD27, RASGRP4, FBXW5, NBR1, ZNF581, ARL5B, IL1R2, ARMH1, CSF1R, CABP1, PELO, PHKG2, PEMT, TUFM, HNRNPR, KCTD5, MGST1, ALDH3B1, FCGR1A, MCEMP1, ERCC3, BDP1, SIGLEC14, SLC25A6, TRAPPC11, PRR11, NLRP6, HP1BP3, FXYD6, USF1, CNPY4, SIRT5, ACTR1B, SUMO3, SLC48A1, ACOX3, ITGAE, ICAM1, TMPPE, RTN2, H1-0, HK1, NUDCD1, PLCG1, TMEM94, TMEM121B, CSF1, EMID1, RCAN1, TATDN3, SMC5, F13A1, IL10, ADSS1, UBL4A, SETD9, PIH1D1, TBXAS1, ALDH9A1, TBL3, GMPS, METTL26, FGD3, MCRIP1, MXD4, CUX1, B3GNT7, DDAH2, TLNRD1, GATB, WLS, ARRDC1, BARX2, DCUN1D3, LYRM9, PF4, IER2, ZNF587B, IL1RN, SF3B4, ACSF2, CKAP2, PHC1, UQCRC1, PPP2R5B, TTF1, ADRB1, ZNF337, ABCC3, DPYSL2, LIG1, E4F1, RAB5C, HOXA1, CAMK1G, CYB561D1, SLC35C1, ASPH, SLC26A11, TPM2, VARS1, GNB4, CNTROB, DOP1A, LETMD1, DCAF7, CHRNE, BPGM, PLEKHG2, CEP95, KCNJ3, MSN, PEBP1, CORO1A, CCDC12, HEG1, CCND2, ARRDC4, SPDYC, COG4, GUSB, TMED3, BTBD3, HAMP, SLC44A2, RMND5A, PES1, CYB561D2, PPM1N, ZNF697, IRAK2, LMBR1L, BBS4, REC8, EGR2, PPP1R15B, IMMT, THNSL1, ZCCHC7, NOL12, SAFB2, BRD3OS, SMIM30, EIF2B2, SWSAP1, PRDM1, ZNF432, MRPS12, CD1C, MLST8, TNFRSF9, PIGS, ZNF576, CENPT, MYO1F, TAF3, CARD9, MAP3K8, TFAP2C, ARFGAP2, RAC1, PTPN22, INPP5D, FASTK, SEC16B, TMUB2, CPNE8, RNF122, ST3GAL5, FBXL20, H2AC11, SLC2A3, RASSF1, PLIN3, CLEC4E, PPDPF, PKIG, RNASE4, CRLF2, ARRDC3, S1PR1, RAD54L2, TRMT2A, NASP, DPEP3, CCDC69, DEPDC1B, PPBP, NCEH1, COA8, SYNGR2, PIN1, PLXNB2, LRRC25, MFN2, OR10Z1, ITGA5, TRIM6, TCEAL1, CHRNB1, MIGA2, TNFSF11, OSGIN1, MSANTD4, ADAMDEC1, EFNA5, SLITRK2, TMEM9B, NAGLU, TSC22D3, MAU2, COPS7A, SLC4A1AP, TESC, GIT1, SDC4, DYNLT1, MATCAP2, ANKRA2, CACNG3, CREB3, SLC12A4, EIF4H, ATP5F1B, DAW1, HM13, TUBG1, NUDT22, HMOX1, TPR, LMO1, LCE6A, PIM2, MAN2A2, RGS19, NAIF1, HSPA12A, HDAC1, PPP4R3C, SMARCC2, CAPN1, NOP16, SLC5A4, BAX, EVL, ATAD1, LAS1L, POGLUT1, STRN3, CLEC10A, TNFAIP2, GOLGA3, SELENOK, AHR, C8orf33, FN3KRP, CBFA2T3, CCDC9, FCGR3A, CKB, MED11, SCAMP4, GTSE1, NAT9, SLC14A1, MPHOSPH10, ARMCX2, AQP9, ADD1, LIPN, NUP93, CLASRP, RHBDD2, TLN1, INTS11, MPPED1, ZNF76, NUDT16L1, FPR2, TCF7L2, UQCC4, AIDA, SMARCD3, CYTH4, CCDC124, THRA, STAT6, CTCF, ARFGAP1, BORA, MALT1, KLHL12, PRMT2, NOC2L, SIGLEC16, CDKN2AIP, DNAL4, TNFAIP8, ACTR8, CREB5, TOM1, MCM5, GPR141, SEPHS2, RPS2, EVI2A, TUBB2A, ZNF446, ZNF23, CD96, PAPOLB, RPL11, PLAAT3, EIF4E3, NDUFB9, SRGN, TUT1, ZFYVE1, FASTKD4, NEURL1, MPND, IMP4, FGFRL1, IVD, FOSB, GDI1, LPXN, EIF4A1, RXFP2, CDR2L, CCL7, NCBP1, PFKFB4, SLC16A6, IL1RAP, IMP3, GNG2, PPM1L, PNO1, AAR2, RPS13, TWNK, TRAF3IP3, PARN, PTPA, SEMA4A, CXXC1, NDUFB4, IRF1, ZNF572, AP2A1, CAP1, RNF40, GUCY1A1, SELPLG, RPL35A, ABHD10, CCDC90B, GALE, SETD3, DHPS, QSOX1, CCDC134, EAF1, CEPT1, YJU2, OLR1, ATP5F1E, URGCP, BRPF1, NT5DC4, KRTAP13-1, WWP2, SPOP, RNF166, SHF, NSUN5, SEMA4D, PDK2, RBM10, DHRS3, PMVK, NT5C, ASB6, CASP7, SGTA, PIK3CD, MPHOSPH8, MPG, PHACTR1, VPS33A, EPS8, PPM1G, CD55, ABCB11, PLA2G15, HDAC3, TSSC4, GJB2, DDA1, SYT11, SH3PXD2A, CDC37, SCRN1, MAN2B1, TREML2, SH3RF1, MAP4K2, PRDM8, ZNF451, ATXN7L3, RHOF, HOMER3, MYD88, GIMAP7, AIFM3, RPL7, FIP1L1, IFITM1, QPRT, SSBP2, ITGA4, RPL31, CEACAM3, P2RY8, IRF3, PLAGL2, P3H1, MVP, NUP58, JUN, ENPP4, ARHGAP26, VAPA, NKX3-1, DGKB, GSR, FLAD1, EMG1, CAPS, TRAF5, OST4, ADCK5, ZFYVE21, GOT1, SHISA5, LSS, ZNF3, STON1, DCK, SNED1, OTUD5, KCNJ15, RNF168, BRF2, B4GALT3, GGTA1, HIRIP3, SAMHD1, THBS1, FAM151A, AIP, ARHGAP25, MTHFR, CHMP4B, GLS, RIT1, FCGR3B, LTA, PSPN, GPATCH8, FOXRED1, GIMAP1, MAFF, SHC1, RNF175, ID2, MYH8, INTS14, CAPG, LYNX1, ACOT7, MAP4, EEPD1, BTK, SCO1, APOBEC3A, CCL8, PADI4, GPX1, CP, PEX39, PITPNM1, RC3H1, MAN1B1, FERMT3, DMAP1, DSC3, HK3, ZPR1, DPH2, COASY, IGFBP6, ARID2, NDUFV1, CDKN2D, ACTB, EML2, CDH23, OPALIN, DYNC1LI2, SLC9A2, HMBOX1, TMEM203, SNTB1, ZFYVE19, NUAK2, PRMT1, SPAG7, CD36, ZNF507, NOSIP, RAP2C, API5, OR51F2, TUBA4A, POFUT1, DHX36, CHRNA10, LONRF3, APBB3, PTPN12, LY86, MARVELD1, IL2RA, RPS6KB2, BTN2A1, GPKOW, SF3A2, ZFYVE16, INPP5K, AGFG1, GPR27, HS1BP3, PPM1H, DIS3L2, PBXIP1, RAB5B, GLE1, TNFAIP6, CETP, NUCB1, DAXX, SIRT2, POLR2E, GEMIN4, TNFAIP3, MAGED2, EMP1, SLC6A12, ORMDL3, NIBAN2, AK4, CXCL2, ZDHHC18, ABCA5, RPL34, ZC3H7A, CDCP1, BNIP3L, HSPA6, BLMH, BTBD9, MVK, MRPS30, SCGB3A1, RAC2, GALNT13, KATNA1, WDR13, ZRSR2, P2RX1, PGAP3, OOSP3, ALG12, SLC38A2, IRF2BP2, MON1B, IMPDH1, ETV6, SGSH, RBM44, ZNF185, WIPF1, ZDHHC12, EREG, DERL1, ANKRD13D, VEGFA, CLEC4A, SSH1, NKTR, VSIG4, INTS5, NAXD, SERPINB2, PRMT2IP, ITFG2, WDR73, OAF, EDN1, ZNF571, MED15, CANT1, RPUSD2, WIPI2, WRAP73, TBCD, DTD1, CEP295, COPG1, DHX37, HSPD1, SOD1, GALK1, LPAR6, CYP1A1, ACVR2B, TNF, CXXC4, CD93, FAM53B, SLC75A1, GLRX, MTSS1, WDR11, TOB1, HPSE, PNRC1, LMO4, DTX2, FZD1, TMEM178A, MAP2K7, SP140L, TRIM36, PRF1, DDX56, SEZ6, TCN2, FN1, PGGHG, CXCL8, MYZAP, BEST3, TBC1D2, ABCC1, LRSAM1, VNN2, COMMD7, RTL8C, CASP8AP2, NIPAL4, HAPSTR1, CALHM2, KIAA1191, MTMR4, GSDMD, CSK, ZNF106, EIF5B, RIOK1, ZNF678, ADSS2, DHRS13, RABL2B, FAM107B, AKR1C1, RNF25, ZMAT5, TNNI2, NOTCH2NLC, SNX20, IQCB1, MTPN, URB1, PROS1, CCDC50, F5, SLC11A1, MRPL28, PARP12, GSTA4, CD14, PHTF2, NECAB3, TACC3, BCL2A1, IL12B, MBL2, SH2D3C, RAB9A, WASF3, DUS2, NOS3, MRFAP1L1, PDZD11, CD99L2, BCKDK, IL6ST, FOXP4, RRP9, REG1A, MAP2K2, STARD3NL, IL12RB1, RPL37A, MTURN, VAT1L, SERPINB8, MMP19, IQCK, PPARGC1B, SORD, SFI1, DLEU7, PXN, ATP13A1, AP1M1, SLC25A30, ANP32A, SMC2, PLBD1, KLHL9, PMPCA, RRP12, TMEM53, RNF126, LPAR2, PTCD2, TLR1, ACP2, SIVA1, SGSM3, GTF3C5, ZNF503, UPF1, CSRP1, CYFIP2, PRLR, PLD1, ZNF830, RANGAP1, GNPDA1, TGDS, PLEKHA2, TRPV2, GSTM1, RAB33A, HSP90AB1, ATP13A3, CARD16, NEK6, PYCARD, BAP1, ACTG1, TMEM80, CLPP, B3GNT2, BCO2, SLC22A4, SPRYD3, THOC6, RPS6KA1, DHX38, ADPRH, FASTKD5, SNRPB, GABPB2, COMMD5, LAPTM5, HP, NCAPH2, CHGB, HDLBP, PILRA, MFNG, TEKT5, PHLDA1, RELL1, LDLRAD3, ARRB2, HDAC6, RHOH, PCK2, BZW1, CD9, CTSZ, DNAJC5, MCM7, XAB2, ANAPC7, NAALAD2, OXLD1, TINF2, TUBA1A, ERLEC1, KLF4, CSF2, TSTD1, MRPS16, HPS1, STX18, ADGRE1, SNX17, YJU2B, B3GNT4, ATP6V0E2, MET, JUP, KLF12, FAM168B, PACS1, DENND4A, TRAPPC3, MYO15B, MRPL9, ARL16, TREM1, CCDC68, GPR31, ZYX, AP3D1, RPS24, TRAFD1, IFI44, HMBS, FANCF, ADA, AHSA1, GNA12, RXRA, PTP4A3, RAB3A, PAPSS2, NIPSNAP1, TRAF2, DENND1C, METTL14, MAN2C1, PACS2, ZC2HC1A, AP4M1, HSH2D, SPG7, FAM32A, GPR84, CXCL1, ACOX2, C1GALT1, SNRNP35, CEACAM1, BTG3, IFT57, FOLR3, ITPKB, RNASEH2C, SELL, CYBC1, AKAP8L, NECAP2, ZSWIM9, TMED9, PDLIM5, HAUS8, CKS2, LARS2, DOK2, RFTN1, HDAC2, SIGLEC10, DPYS, UBE2I, ZNF426, ALDH1A1, TCIRG1, DNAJC9, CCT7, SH2D1B, BTBD10, LY6E, MUC1, TMEM131L, ALAD, CTSW, FNDC3B, SQSTM1, ZNF791, RIPK3, HSF5, COG2, PSMC3, PTPRQ, CENPX, GTF2E1, HSPA14, PCOLCE, TMEM47, VPS11, DYNC1LI1, SLC35F6, NELFA, BAK1, BRMS1, PTPN6, HCLS1, SARAF, CAMKK1, TMED1, DDX49, ACD, TNFRSF12A, CASP3, SOX4, PDLIM2, LOXL3, ACTR5, UBIAD1, PCMTD2, RHOG, IL16, STIP1, CCDC137, TBC1D9B, ZNF75D, HNRNPK, IL10RA, SAXO6, CDPF1, SUOX, RGS1, LMAN2, NSD3, CLCF1, TTC31, TMEM107, TMEM123, INTS3, GPR174, VMP1, NEFH, RNASE1, ARHGAP1, SLFN5, PDK1, NME8, KNSTRN, LYPLA2, TBC1D25, LILRB1, CYB5R3, HEATR3, FAM234A, PDCL, TNFSF13, CDIP1, TMEM143, HSPH1, TBCC, TPM3, RUSF1, PSEN2, RCC1L, SEC61G, UBA7, SLC1A4, MRPL4, ALDH2, GPRC5A, INO80E, EXOC7, GGA1, ZNF770, E2F1, METTL17, TMPRSS15, KERA, RRBP1, SERTAD3, C5AR2, WDR53, FERMT2, GSTM4, USP20, PPP1R17, DNASE2, ZNF324, SYT17, NOL8, PTK2B, CHPF2, APH1A, RNASE6, APOL2, PDE4D, SLC35H1, GNGT2, APOBEC2, STK40, DNAJA3, LASP1, PTPRE, RPL37, SNIP1, SAAL1, DRG2, CES4A, RAB37, AREG, MAPKAPK3, VMA22, TIMM21, PEPD, GNL1, HLA-DMB, NSMF, TOPORS, VLDLR, ACTN4, DNAJC14, TAP1, PPP4C, KLF10, WSB1, PPIF, GANAB, TSLIG3A, GPS1, SUV39H1, FKBP2, DUS3L, IL6, FAM110A, SACK1B, ULK1, MAPK13, IL1B, SLC46A2, CHCHD6, PLEKHO2, EXOSC4, NUCLEOLIN, PDLIM7, JARID2, MAP2K3, ARID4A, SLC7A11, CASP4, KEAP1, HS3ST4, IL27RA, S1PR3, PNPLA7, NELL2, SBNO1, ZNF420, TMC6, ICA1, LIF, CKS1B, CCM2, CRKL, SHE, CCL4L2, DOK1, SLC31A1, RPS21, GPATCH3, VAV1, FCAR, SCGB2A2, NR1H2, EMC7, TAOK2, XPC, RAB29, FAM13B, HORMAD2, HSPBP1, BSDC1, ARL6IP6, CREG1, DDX47, SNAPC2, NAPA, RGL4, RMDN3, AMDHD2, RNF26, SPATA2L, ITGAV, SNAP47, ABT1, PNPLA8, CHMP6, ISG15, DGKQ, ANXA4, VEGFB, HLX, DSE, CTNNBL1, RAB11FIP4, MOB2, TSPAN32, HACL1, STIM2, THAP7, PBK, SLC25A25, LIMD1, RGCC, LRRC8C, SIDT2, NPY1R, KCTD18, GRIN2D, RNPS1, ZMYND15, MAD1L1, MSC, PIWIL4, TMEM140, CCS, RNF24, EMP3, NFKBIA, BATF3, GPR108, ZAP70, GPBAR1, VMA12, RAPGEF2, KDELR1, IFI30, NUDC, SZRD1, ZNF331, PHACTR2, MAPK4, CEP295NL, RPS20, PRPF31, TMEM161A, FAM217B, CD1B, BORCS8, LYPD2, SLC44A1, S100A6, GPM6B, ENTPD1, BUD13, DYSF, BCL2, HTATSF1, SLC30A4, HSPA4, IFT43, PCCA, HEMK2, ISOC2, BTNL9, KARS1, CMTM3, ST8SIA2, NTHL1, STUB1, RUNX1, EIF3CL, OPRL1, MED9, CLEC4F, CNDP2, DEDD2, S100A8, MPHOSPH6, POMT1, HCK, MRPL49, DDX54, SASH3, CXCL3, MTG2, DPP3, CFAP20, CRTAP, WDR46, FEN1, XDH, FBXO21, PDGFD, WDR55, TIMM44, SH3BGRL2, C14orf93, CABP4, ITGAL, ACTR6, CIRBP, EWSR1, BEND6, TULP2, SYT14, GPA33, CD163, PKD1, PWP2, KXD1, PPEF1, HCST, C5AR1, TPM4, SHKBP1, ARL6, ZNF641, NME3, MSGN1, OR5D3, PDCD11, ANKZF1, KCTD7, SUN2, CDH26, TNFRSF14, MS4A6E, COQ8B, PDIA6, TSR2, FBXL12, BTG1, URM1, PCDHGA7, LPCAT3, CA2, COQ7, CYP1B1, GPAA1, NR1D1, VAC14, ZFTRAF1, MYO1G, GSPT2, PRR29, TEAD3, ARAF, ZNF43, GRK2, ALKBH7, CDK11A, ORM1, SIL1, KAT5, THOC5, CLIP2, RPLP1, EIF2B4, GSKIP, CLDND1, MKRN2, CD79B, FTSJ3, PPIL2, CATSPERG, FAAP100, COQ8A, C1QC, ARSA, IVNS1ABP, TNFRSF8, HACL2, CNPPD1, RCBTB1, PLEKHM2, SLC36A4, CCDC24, PRDX2, TELO2, PHF19, BTF3, CSF3R, RPF2, ESS2, CHST2, SRA1, OAS1, RNF167, MRM3, BIN2, ING4, PTGES, SPIDR, TARDBP, SSNA1, CEACAM4, RACGAP1, HERPUD1, CKAP4, CPD, B3GAT3, FIBP, MT1F, GUCY1B1, IL1A, ZFR, ATG16L1, NAP1L4, HSD17B8, CDC23, GMPPA, RWDD2A, GRM6, ITPKC, XBP1, KLF5, PLD4, SGMS2, PIK3IP1, TRA2A, PFKL, ACSS1, C1QA, SNTN, ETHE1, RETREG3, RIOK3, EDNRB, ALDH4A1, FOLR2, DDX6, RPN1, ANXA1, GZMB, INKA2, FURIN, CCL28, IGF2BP1, IFI35, ZNF622, TIPARP, SPHK1, TRIB1, LSP1, SEMA6B, TANGO2, COPS7B, SLC39A7, PPARGC1A, FGR, PRMT9, ERMAP, PRPF38B, LINS1, ADGRE5, PAQR4, MAGEH1, OR6C75, UNC119, CYP4F22, RANBP2, RPL27, VCAN, AMMECR1, DGCR6L, ELP5, METTL9, TTYH2, TBCB, DDB2, RNF20, CD180, MMUT, CCNL2, EEIG2, CD274, IL32, CCR2, DSTN, ACP5, MID2, TK1, G3BP2, DOLPP1, MAP3K14, EIF4A3, SERINC5, SULT1B1, R3HCC1, ZGPAT, TSC22D2, TUBB4B, TMEM223, DDX1, CBR1, KIAA0513, BICC1, NRDC, NUB1, POP7, CASP5, CDK1, SPRY1, RABGGTA, CDH11, ZBTB14, PUF60, NAIP, UBTF, DGKG, NRP1, ATRIP, VPS72, PSMD9, ZSCAN25, TCTA, NDUFS3, SOCS6, IL40, TMEM222, SBF1, DHX29, CD109, CIMAP2, GRK3, ANTXR2, ARMC7, RGS20, MPZL3, IL13RA1, ITLN1, P2RY10, ABCF3, GPCPD1, NDRG1, UQCC6, NRBP1, SLC37A1, ACAD8, ARPC1B, TCEAL8, MAMLD1, BRD3, ASGR2, PPP1CA, ARHGEF1, FARP1, TADA3, BECN1, RAB1B, TRAM2, CCL3L3, SLC2A6, ASL, LILRB3, NADK, CH25H, MAN2B2, UNC5D, LGALS3BP, HSD17B12, MGLL, HMCES, ADD2, ACO2, TMBIM1, SMYD5, FOXO4, HNMT, ID1, C1orf174, MLLT1, CCDC112, JADE2, ZNF766, ABHD6, MAT2B, LDHD, SLC29A1, AP1S2, NDUFS7, C11orf21, TICAM1, COXFA4L3, PEX11B, IDH3B, ADORA2B, TSEN15, ITGAM, TMEM11, SERPINI2, CEBPD, TARBP2, CCDC22, ZNF408, PARP15, SFMBT2, WDR18, PANK4, ERICH1, CREB1, PSMD12, EXOSC2, SERPINB10, SMG8, FARP2, ABTB1, KRI1, ESD, SNAI1, NKG7, HERC3, STK38, TMEM52B, PRKCSH, PAQR7, DOLK, LPL, SERPINB1, EIF1B, ANKRD28, WTAP, RUBCNL, YIF1A, DBI, JPT1, LNPEP, ARHGDIA, TMEM170B, CCDC43, RALB, EPRS1, CLCN4, LIMD2, TNRC6B, EGR1, SERPINI1, NOP56, RAB24, MED1, PTX3, LSM4, OR10G3, PHF23, TAF15, ZNF395, GZMA, GGA3, ELL2, ZNF598, CD99, CMTM2, ZBTB48, ACVR2A, SF3A3, ABCA6, YIPF3, ADAM28, PACRG, AURKAIP1, MXD1, MARCKS, LGALS2, ABCD4, OR2L5, SLC61A1, SRPRB, TMEM63C, NUBP2, KHK, WDR82, UGP2, MIIP, ZNF230, ARHGAP27, ETFB, CLEC6A, EIF5A, SERPINF1, ARHGAP30, RASSF9, NUDT18, CADPS, RNH1, TWF2, CHID1, PPP1R9B, VILL, RNASE3, PROK2, L1TD1, CBLL2, ATP8B4, CAMSAP2, TMEM134, ERRFI1, PID1, LCAT, GIGYF1, LHFPL2, CSTA, KCTD2, NRG1, FCHO1, CERS5, SMARCD2, WAC, ANKRD11, PARP1, TXN, BSG, FSIP1, OR10D3, GIT2, FCRL6, MCOLN3, LRPAP1, MARCO, CD300LF, IL19, NAA10, HARS2, NR4A3, PRR5L, NOD1, TAX1BP3, SERGEF, SRBD1, CLEC5A, ZNF202, PPP1CB, NPC2, SCN3A, FMNL1, CHIC2, ZMAT2, APOBEC3D, ESRP2, TP53I11, CORO2A, GNLY, GATD1, CPLANE1, ICAM2, BID, E2F5, ZNF703, SLC5A6, UBXN1, OVGP1, RNASE2, DPP7, PXMP4, SMOX, C1QTNF2, ATF7-NPFF, USP11, CDYL2, PDRG1, CD300H, LILRA1, ACSL1, H1-3, ATXN1, AP5Z1, SLC25A19, IL21R, ADAM19, FUCA2, VIPR1, CACNB2, UNC13D, PEX16, ARRB1, PSMD8, ST6GALNAC4, ATOSB, OR7A5, VMO1, PILRB, CCDC9B, SYNJ2, LDHB, ZNF277, TOE1, CX3CR1, PTTG1IP, MICAL2, RSRP1, CYCS, PNPLA6, TEX14, LMF2, LRRC59, ETV3, SWAP70, GCH1, TTYH3, C6orf89, PIAS3, TMEM273, HCFC2, RUFY1, PACC1, GORASP1, PPP2R1A, SNN, CD101, ZC3H12C, STXBP2, POU5F1B, TADA2A, SLC3A2, TNFSF8, MGAT1, SHPRH, SIRAL2, JCHAIN, VASP, LHX9, COL8A2, PYCR2, COPE, ARHGAP40, AATF, HMGN3, DCXR, NELFE, CDK5RAP3, KLHL18, GZMH, PIK3CG, KNDC1, PSENEN, SEC22B, TTC38, SPATA31D3, FUT9, ASCC2, EMB, NXF1, COQ9, PADI2, SETBP1, ANKS6, SPN, SLC22A15, DCAF4L2, SLC16A9, FPR1, ERCC8, LPAR1, CD5, OR5F1, EIF2B5, CYSRT1, ALKBH3, NR4A1, ADCY7, DDX60, CRISPLD2, APBB1IP, ABCA1, ELMO2, MESD, GTPBP6, ARAP1, PIP4K2C, MFSD12, IL24, GJA5, SUPT5H, DCSTAMP, MTG1, TRIM26
